Gene lists read by software from the paper's tables and supplementary files (Rummagene). Names were converted to human gene symbols, whatever the organism studied; row order is not kept.

Genes (5): BTLA, CD274, CD276, CTLA4, HAVCR2
Column: ijms-21-08305.nxml--Molecules

Paper: PMC7663909
